Paper: PMC7643453
Gene lists read by software from the paper's tables and supplementary files (Rummagene). Names were converted to human gene symbols, whatever the organism studied; row order is not kept.

Column: 12935_2020_Article_1545.nxml--Oncogene
Caption: This review summarizes the oncogenes that interact with polyamine pathway, as shown in Table **1**  Interaction between polyamines and oncogenesMYCP53RASRAFMEKAKTMTORRac/RhoAJUN/FOSLIN28
Genes (7): MTOR, ZHX2, AKT1, LIN28A, TP53, MYC, MAP2K7
